Paper: PMC4739668
Source: Rummagene, which extracts columns of genes from supplementary tables. Genes are given as human symbols even where the study used another organism, and not in the table's order.

Column: supp_M115.052423_mcp.M115.052423-1.xlsx-Screened_Proteins-Protein_Name
Caption: Supplemental Data
Genes (53): ACAT1, ALDH2, ALDOA, ALDOC, ANXA1, ANXA4, ANXA5, ATG9A, BID, C6orf58, CA12, CA9, CALD1, CALR, CKAP4, COX8A, CRIP2, DECR1, ERBB2, ETFA, FAS, GANAB, GAPDH, GATM, HSPA9, IDH1, IDH2, IGFBP2, MATN2, MAVS, MED26, MGMT, MLEC, MSH2, P4HB, PDIA3, PDIA4, PDIA6, PKM, PPIB, PROM1, RAB5C, RDM1, RPL14, RPL3, RPL4, RRBP1, SLC16A7, SPAG1, SSBP1, TIGAR, TIMP3, UCHL1
